Paper: PMC9683789 (part 4 of 4)
Source: Rummagene, which extracts columns of genes from supplementary tables. Genes are given as human symbols even where the study used another organism, and not in the table's order.

Column: elife-77285-supp1.xlsx-1i-Gene_Name
Genes (136): HOXC9 PPP6R3 FHL3 PRKCE SIX6 COQ8A RAB11FIP4 ISYNA1 RNF40 CYBRD1 GNA12 ZBTB1 SUMF1 SPTBN1 NOC2L ARHGAP31 CEP95 BORCS7 MUC3A TPM2 CPE WDFY2 PAPSS2 TBX15 SH3RF3 VMA12 FLCN KIAA1614 AS3MT CLMP MGMT SIPA1 N4BP2L2 NSMCE4A NGEF PSEN2 TET2 PWWP2B KLF11 ZNF664 CELSR2 TYW3 RERE TSPAN9 TMEM263 ZFP57 NAA38 SULT1E1 MMD CD164 MSMO1 OLFML3 ZNF713 HSP90B1 CBY1 PLEKHN1 CRYZ GAS2L1 LLGL2 C14orf39 SCD CCDC66 SLC4A4 ATG7 FAT1 ZNF436 FAM227A CALCRL ARID5B EMP2 B4GALNT3 PARD3 RASGRF2 SLC5A11 TMEM43 LRRC71 PSMB7 HOXC8 TCF7L1 ITGA1 ZSWIM1 MEOX2 ZNF283 IGDCC4 GNRH1 N4BP2 SNRNP70 TGFBI PSMB3 BICDL1 ATE1 ZNF827 DUSP4 NEK6 DIP2A ITGA9 LITAF COPS3 LIME1 SLX9 STK10 PLCB1 SERTAD2 CEP85L BHLHE41 SF3A3 BARX1 COX4I2 NECAB3 MARCHF2 PSRC1 GPAT3 PRAM1 UFSP1 MSH6 TACR3 HSPA4 EXOG KCNMA1 SPATA25 CCRL2 AXL PLD6 CLIC4 TLN2 CHCHD4 CIAO1 TLN1 CAPZB PLTP TRPC4AP LMX1B CCDC116 LCORL KLHL17 UTP11

Column: elife-77285-supp1.xlsx-1i-Ensembl_ID
Genes (137): NGEF LCORL CCDC66 TACR3 TPM2 PLEKHN1 FAT1 BARX1 CALCRL SH3RF3 PSMB3 PWWP2B ITGA1 UFSP1 PSRC1 TET2 BICDL1 MSMO1 AS3MT SULT1E1 KLF11 LIME1 TMEM263 CEP95 C14orf39 ZNF436 NAA38 PLD6 IGDCC4 CELSR2 CRYZ CBY1 ATE1 N4BP2L2 ZNF713 ARHGAP31 SCD SLX9 SUMF1 PSEN2 KLHL17 NSMCE4A TRPC4AP PPP6R3 BHLHE41 COPS3 TGFBI CD164 EMP2 DUSP4 NECAB3 GNA12 CLMP ITGA9 DIP2A FHL3 PARD3 RAB11FIP4 ZFP57 CCDC116 GNRH1 ZSWIM1 HSP90B1 CYBRD1 COQ8A WDFY2 SPTBN1 SIX6 LOC400499 GPAT3 MARCHF2 MEOX2 LMX1B LLGL2 KCNMA1 PSMB7 RASGRF2 PLCB1 NOC2L RERE SLC5A11 TCF7L1 STK10 PAPSS2 PRAM1 NEK6 OLFML3 GAS2L1 ISYNA1 LITAF HSPA4 PLTP TLN2 TBX15 CAPZB AXL KIAA1614 MSH6 TSPAN9 ZNF664 SLC4A4 ZBTB1 VMA12 ZNF827 CPE SF3A3 ARID5B SPATA25 RNF40 TYW3 ZNF283 ATG7 N4BP2 HOXC9 MMD CIAO1 CHCHD4 SERTAD2 TMEM43 PRKCE MGMT BORCS7 HOXC8 CLIC4 CCRL2 B4GALNT3 COX4I2 FLCN CEP85L UTP11 LRRC71 EXOG TLN1 FAM227A SNRNP70 SIPA1 MUC3A
